Paper: PMC11245827
Gene lists read by software from the paper's tables and supplementary files (Rummagene). Names were converted to human gene symbols, whatever the organism studied; row order is not kept.

Column: 12917_2024_4139_MOESM1_ESM.docx-0-Gene
Genes (5): AGRP, MC1R, POMC, ASIP, MC4R
